Paper: PMC5952923
Gene lists read by software from the paper's tables and supplementary files (Rummagene). Names were converted to human gene symbols, whatever the organism studied; row order is not kept.

Column: evy052.nxml--TF
Caption: to 16 transcription factors occurring within 9/15 BE-HAEs came to notice (fig. 2c and **table 1**)  Human Unique Transcription Factor Binding Sites in a Set of 15 Brain Exclusive Enhancers with Positive Selection SignalsPEA3SOX2aNF1BPOU3F2RUNX1/3aTCFAP2BZIC1—SOX9PBX1LEF1MEF2AFOS/JUNDaNR2F1NURR1
Genes (10): ETV4, LEF1, MEF2A, NR2F1, NR4A2, PBX1, POU3F2, SOX2, SOX9, ZIC1
